Gene lists read by software from the paper's tables and supplementary files (Rummagene). Names were converted to human gene symbols, whatever the organism studied; row order is not kept.

Genes (133): PPIL4, USP34, PEF1, GATD3, TRPS1, RAB6C, CMC1, AKR1A1, RBM26, CDC73, PHF21A, ZNF250, ELAC2, SLU7, PPAT, KRI1, RBM22, TCF20, GATAD2A, NOC2L, MTA1, ZMYND8, BBX, TLE1, SART3, NOP58, UBE2V2, CWF19L2, LYPLA1, ESS2, SET, UBE2V1, NUP37, SRSF3, RBM10, PIAS2, WRNIP1, RAI1, TRIM33, RBBP6, IRF2BP2, MPI, TBC1D12, PNP, XPO5, DIDO1, ZNF687, MFAP1, HSD17B10, NCOA6, SETSIP, TOP2B, NIT2, GMPS, ZMYM4, FN1, ARPC1B, SPDL1, NELFE, NELFA, ZFP1, C11orf58, ARPC1A, TPR, ICE1, SUPT20H, TASOR, GTF2I, LOC102724023, NKRF, USP22, TSR1, UQCRC1, CHERP, RBPJ, NCOR1, SLIRP, ZC3H14, USP27X, LIN54, SMARCE1, RTF1, PEBP1, SUGP1, TFDP1, ARID1A, NOSIP, ARID3B, POFUT1, ZNF281, NIPBL, ANP32A, TLE4, IMPDH2, NCOR2, ZNF384, PRPF4, MAML1, PAF1, CAD, PSMB6, MAML2, SALL2, SRSF9, RBL1, TLE3, NOTCH2, UBE2I, MTA2, NACC1, CTBP2, GNL2, TPX2, NOP56, CFDP1, FOXK1, NOTCH1, PQBP1, H1-3, COX17, OBSCN, CSRP2, GATAD2B, SRSF10, LSM2, TOPBP1, H1-4, TMEM109, RBM33, NSDHL, JMJD1C, EMSY, BPTF
Column: mmc2.xlsx-C_Candidate_interactors-Gene_names

Genes (431): ZRANB2, PRPF40A, ZC3H18, USP34, WDR70, WDHD1, HNRNPLL, RFC1, NAT10, ANXA6, HNRNPF, CWC22, U2SURP, FUS, BCAT1, GSN, RHOG, RALB, PRPF31, PAXIP1, CHD4, AHDC1, MED15, NSUN2, MCM4, KIFC1, FXR1, ACTC1, RPS28, NCOA2, CHD5, UBTF, NOTCH1, LIG1, CDC5L, NAB1, PES1, IK, STT3A, VTI1B, PPP4R3A, ACTA1, GPATCH8, SAFB, SRRM1, CWF19L2, CHAF1B, ZMYM4, SAMHD1, NXF1, NUCLEOLIN, PPP1R10, BRD4, TRPS1, PSMC6, TRIR, KDM3B, FADS3, PCNP, MEF2A, HSD17B12, YWHAB, CBX3, SUPT16H, SF3A1, WBP11, DDX17, RPL10, MPHOSPH10, OBI1, SAP130, PSME3IP1, RAI1, ZNF638, ARID1A, CRNKL1, ACAA2, MFAP1, MYL12B, RTCB, CPSF6, NUP50, CCAR1, HNRNPL, ZHX2, HNRNPK, ILF3, GTF2I, TOMM34, MSH2, THUMPD1, LDB1, CHAMP1, PNN, CUL4B, LIN54, ALKBH5, POGZ, SAFB2, DDX46, RAB17, METTL16, HDGFL2, NACA, MEF2C, ACTR1A, AHCTF1, CPNE1, PCYT1B, CCT2, EMSY, CWC27, MARCKS, UTP14A, EIF1B, TUBB6, GATAD2A, RBM39, ABRACL, WDR3, MYSM1, ZC3H14, ACIN1, SETD2, NELFA, TXNL1, RBPJ, HNRNPA0, ADARB1, EHMT1, MEF2D, GTF2F2, KMT2A, EPM2AIP1, GNB1, LSS, PPME1, SYMPK, ANP32A, AKR1A1, PUF60, MAML1, HNRNPAB, HNRNPU, GPKOW, UROD, RBM17, EIF1, NBN, PHB1, ADNP, UTP4, TCF20, PRDX5, CIAPIN1, SEC61A1, CHAF1A, TPR, CUX1, ATXN10, WDR33, EP400, BCOR, FRG1, HDAC2, MEMO1, MMP14, KMT2D, ASL, GSR, CHD8, SARNP, MED1, BRD2, BCL9L, ELAVL1, BOP1, USP7, INTS12, PPP1R2, SMARCE1, MGA, ZNF148, DHX15, HNRNPA2B1, SLU7, SNW1, PPA1, COPE, FTSJ3, LDB2, SPEN, TRIM28, SEC61A2, TFIP11, ZFPM2, ZNF687, RBM25, LMNB1, CTBP1, HDAC1, CSNK2A2, SNRPF, EIF2B4, CTDP1, JMJD1C, ZHX3, NCOR1, ZFR, TBL3, NSRP1, SPDL1, ARGLU1, ALDH9A1, MCM6, COIL, GMDS, SNX5, ZNF318, NONO, DNTTIP2, POLA2, HMGB2, MYL6, PSPC1, DHX9, PAPOLB, LAS1L, SBNO1, ANP32B, SF1, RBBP6, PRP4K, LUC7L2, TRIM16, SNRPC, BCLAF1, RPSA, FBLN2, HDGF, PCK2, FEN1, ZNF516, STEEP1, RPRD2, PDS5B, ACTG2, RAP1B, HNRNPA3, FIP1L1, DIDO1, WRNIP1, GNL2, KIF23, CMTR1, RBM27, PSMC1, ARL6IP5, PDS5A, MATR3, SMARCC2, RPL10L, MOCS3, TCOF1, RTF1, THY1, BGN, SREK1IP1, MYO1B, BOD1L1, CHD9, YLPM1, METAP2, PSMD13, NPEPPS, RBM33, HNRNPM, UBN1, ACTR1B, ADSS2, SON, RAP1A, HCFC1, PLRG1, RNH1, SEPTIN10, MCM2, MDC1, RUNX2, CD9, TOX4, RBM12, XRCC1, WIZ, NCBP3, SDE2, CTNNB1, TP53BP1, DDX42, TIPRL, HNRNPA1, ARNT, CD2BP2, TOX3, HNRNPC, PALD1, IRF2BP2, HNRNPUL1, NCOR2, PHF21A, OAT, NELFE, SMARCA4, CIC, MCM3AP, PSME3, GTF2F1, FN1, SIX4, PCYT1A, P4HA2, MTA2, SSB, RAD18, PPIL4, ESS2, FNBP4, ANXA4, JUP, CSTF3, MSH6, SAP30BP, SART3, ZC3H11A, ACTA2, SUCLG1, CYC1, APLF, UBA2, FLOT1, ZC3H4, INTS1, MRE11, COPZ1, GATAD2B, CDH15, SNRPA1, PPP1CC, RANBP3, RIPK1, CHERP, PCBP2, PQBP1, UBN2, PAPOLA, CKAP2L, SF3A3, GPC4, PIAS2, CTNND1, GOT1, PTBP3, WAPL, TPX2, GTF2E1, RAB10, ZNF281, AQR, YWHAH, PRPF4, CAPNS1, SLIT3, CDK13, LETM1, RBM14, NFRKB, PRMT1, TARDBP, CFDP1, UBE2N, CTBP2, CCAR2, CTCF, ESF1, PPM1G, FOXK1, PRPF3, PRRX1, XRN2, YEATS2, DNAJC8, ARPC2, TRIM33, KIF4A, IWS1, SF3B1, CBX5, SET, FMR1, RPL12, THRAP3, TNS3, RSRC2, GNB2, CYB5A, NCOA6, PPP4R3B, FUBP1, RPA1, IRF2BPL, MTA1, RBM10, SRRM2, ANLN, KPNA6, DDX5, SNRNP200, UGGT1, SART1, ATRX, TRMT6, C11orf58, KHSRP, SMCHD1, TCERG1, CUL4A, CCDC12, CCNT1, NOTCH2, ZEB2, XPO5
Column: mmc3.xlsx-C_Candidate_interactors-Gene_names

Genes (59): CFDP1, GTF2I, DIDO1, SPDL1, CWF19L2, RBM10, TRPS1, RBM33, PIAS2, PHF21A, GNL2, GATAD2A, CTBP2, LIN54, USP34, CHERP, NCOR2, ESS2, NCOA6, NOTCH2, SART3, PQBP1, SLU7, EMSY, RAI1, PRPF4, ZNF687, AKR1A1, TCF20, RTF1, MAML1, TPX2, XPO5, TPR, ZMYM4, TRIM33, NELFA, SET, MTA1, WRNIP1, RBPJ, ANP32A, NOTCH1, PPIL4, IRF2BP2, ZNF281, FN1, SMARCE1, C11orf58, RBBP6, MFAP1, GATAD2B, ARID1A, MTA2, ZC3H14, NCOR1, JMJD1C, FOXK1, NELFE
Column: mmc4.xlsx-A_Common_interactors-HEK293_and_3T3

Genes (21): PTBP3, CHD4, DHX15, MARCKS, SART1, SMCHD1, WIZ, FLOT1, DDX17, CTNNB1, PDS5A, TRIM28, SNW1, SMARCC2, USP7, RFC1, RHOG, ARL6IP5, SMARCA4, HDAC1, HCFC1
Column: mmc4.xlsx-A_Common_interactors-3T3_and_BioGRID

Genes (83): USP34, XPO5, HCFC1, TOP2B, SMARCA4, PPIL4, EMSY, ZNF281, RAI1, CHD4, LIN54, ZNF687, AKR1A1, DHX15, TCF20, MAML1, USP7, SPDL1, GTF2I, RFC1, MARCKS, SET, SMARCC2, TRPS1, PQBP1, PDS5A, NCOR2, TLE3, FLOT1, TPR, HDAC1, PHF21A, RTF1, SNW1, NELFE, ZMYM4, ANP32A, RBPJ, CWF19L2, FOXK1, ARL6IP5, RBM10, CTBP2, NOTCH1, SMCHD1, DDX17, ESS2, MAML2, MFAP1, C11orf58, IRF2BP2, NCOR1, PIAS2, RBM33, TRIM33, TRIM28, SART1, JMJD1C, MTA1, SMARCE1, GATAD2A, FN1, CHERP, WIZ, NOTCH2, PTBP3, NCOA6, TPX2, MTA2, RHOG, NELFA, SART3, GNL2, PRPF4, GATAD2B, ARID1A, CTNNB1, WRNIP1, CFDP1, DIDO1, RBBP6, ZC3H14, SLU7
Column: mmc4.xlsx-A_Common_interactors-All_common_proteins_between_two_of_the_three_groups_HEK293_3T3_and_BioGRID; mmc4.xlsx-B_Functional_annotation-2000-2023_QIAGEN_All_rights_reserved; mmc4.xlsx-B_Functional_annotation-Unnamed_2; mmc6.xlsx-A_Centrality_analysis-display_name

Genes (82): TRIM28, XPO5, RBPJ, SMARCA4, TRPS1, SLU7, TPR, HCFC1, RAI1, ZC3H14, MAML1, ANP32A, NCOA6, MFAP1, FN1, RBM33, SPDL1, SNW1, HDAC1, SART3, CHD4, CTBP2, MAML2, JMJD1C, NOTCH1, GATAD2B, RHOG, IRF2BP2, PIAS2, MTA2, WRNIP1, CTNNB1, AKR1A1, NELFE, PQBP1, SMARCC2, GATAD2A, CHERP, MARCKS, SART1, CFDP1, USP7, PPIL4, ARID1A, SMCHD1, TCF20, NELFA, PHF21A, CWF19L2, ZNF281, ARL6IP5, RTF1, GNL2, DIDO1, MTA1, SMARCE1, RBM10, SET, DDX17, WIZ, C11orf58, ZNF687, PDS5A, TLE3, FLOT1, GTF2I, LIN54, NCOR1, TRIM33, USP34, FOXK1, TOP2B, NCOR2, DHX15, PRPF4, PTBP3, ESS2, RBBP6, NOTCH2, RFC1, ZMYM4, EMSY
Column: mmc5.xlsx-B_Curated_classes_of_proteins-All_common_proteins_between_two_of_the_three_groups_HEK293_3T3_and_BioGRID

Genes (82): DDX17, PIAS2, RBM10, HDAC1, ZNF687, ARID1A, PDS5A, GNL2, TLE3, CWF19L2, CTNNB1, TPX2, FLOT1, RAI1, AKR1A1, GATAD2B, SLU7, USP7, NCOR2, PRPF4, RHOG, DHX15, ESS2, SNW1, GTF2I, MAML2, NELFA, PTBP3, CHD4, ZNF281, CHERP, GATAD2A, NOTCH1, SPDL1, RTF1, MTA2, CFDP1, HCFC1, WRNIP1, PQBP1, PHF21A, TRIM33, TPR, FOXK1, NCOR1, TCF20, PPIL4, ZC3H14, DIDO1, TRIM28, SART1, TRPS1, RFC1, SART3, MAML1, RBBP6, XPO5, CTBP2, MFAP1, RBPJ, WIZ, SMARCE1, EMSY, LIN54, ARL6IP5, RBM33, NOTCH2, MARCKS, MTA1, SMARCC2, NCOA6, SET, IRF2BP2, TOP2B, ZMYM4, NELFE, USP34, FN1, JMJD1C, ANP32A, SMARCA4, SMCHD1
Column: mmc6.xlsx-A_Centrality_analysis-query_term

Genes (8): CTNNB1, TOP2B, MARCKS, HDAC1, FN1, SMARCA4, NOTCH1, AKR1A1
Column: mmc6.xlsx-C_IPA_drug_analysis-2000-2023_QIAGEN_All_rights_reserved

Paper: PMC10788534 (part 2 of 2)
